Paper: PMC11896884
Source: Rummagene, which extracts columns of genes from supplementary tables. Genes are given as human symbols even where the study used another organism, and not in the table's order.

Column: FSN3-13-e4609.nxml-TABLE_3-miRNA
Genes (14): CTNND2, PCDHA2, PCDHA3, EGFR, CNTN4, MMP2, PCDHA4, L1CAM, PCDHA10, SMAD4, TGFB1, PCDHA1, MMP14, EPHA4
